Paper: PMC6388944
Source: Rummagene, which extracts columns of genes from supplementary tables. Genes are given as human symbols even where the study used another organism, and not in the table's order.

Column: ott-12-1319.nxml--Genes_upregulated_in_BLBC_n_40
Caption: Hub genes identified by Cytoscape and their corresponding functionsCCNB2BUB1NDC80CENPEKIF2CTOP2AMELKTPX2CKS2KIF20ACDCA8TTK
Genes (20): CXCL10, TTK, LAMP3, KIF2C, FOXM1, MELK, CCNE1, SPP1, CEP55, CCNB2, ASPM, SLC7A5, TPX2, EZH2, HMGA1, CENPF, BUB1, SMCO4, HJURP, TYMS

Column: ott-12-1319.nxml--Genes_downregulated_in_BLBC_n_21
Caption: Hub genes identified by Cytoscape and their corresponding functionsCCNB2BUB1NDC80CENPEKIF2CTOP2AMELKTPX2CKS2KIF20ACDCA8TTK
Genes (20): MYBL2, RAD51AP1, CDCA3, NEK2, MCM10, CENPE, APOBEC3B, TOP2A, KIF20A, BCL2A1, CXCL11, GBP1, MMP12, NDC80, SRD5A1, DLGAP5, CDCA8, CKS2, GGH, INAVA

Column: ott-12-1319.nxml--Unnamed_2
Caption: Hub genes identified by Cytoscape and their corresponding functionsCCNB2BUB1NDC80CENPEKIF2CTOP2AMELKTPX2CKS2KIF20ACDCA8TTK
Genes (21): IL6ST, ADIRF, PTGER3, PGR, ABLIM3, PLAAT3, SELENOP, DCLK1, BMERB1, CYBRD1, MAOA, LAMA3, RNASE4, CFD, AGTR1, APOD, COX7A1, PLIN1, IGFBP5, CXCL14, NPY1R

Column: ott-12-1319.nxml--Gene
Caption: Hub genes identified by Cytoscape and their corresponding functionsCCNB2BUB1NDC80CENPEKIF2CTOP2AMELKTPX2CKS2KIF20ACDCA8TTK
Genes (12): BUB1, TPX2, CENPE, NDC80, KIF2C, CCNB2, CDCA8, TTK, TOP2A, KIF20A, MELK, CKS2
